Gene lists read by software from the paper's tables and supplementary files (Rummagene). Names were converted to human gene symbols, whatever the organism studied; row order is not kept.

Genes (453): GINS2, FCRLA, SLBP, SAMD3, BUB1, S100A12, PCNA, SLC27A2, IL1B, UCK2, CDC45, RPL29, SNRPA, SH2D1A, PYHIN1, CYBRD1, LAP3, PLAAT4, MCM2, BRCA1, TSPAN18, RAB33A, G0S2, MT1E, VPREB3, SPDL1, NUDT1, RNASE6, COBLL1, RACGAP1, RMI2, PTCRA, LIMA1, EGR2, RANBP1, CENPN, TUBG1, RBP7, UBE2C, NCAPD2, RGS2, NDC80, ZNF395, HBEGF, KNTC1, PARP9, NUAK2, AUNIP, DLGAP5, DENND2D, MIB2, SAPCD2, RAD54L, CD38, DCLRE1A, ADA, DEF8, FHL2, PRC1, APOBEC3G, RFC5, LRRN3, TIMD4, CDCA7, F13A1, GTSE1, CAVIN2, LY6E, MRPL22, RGS18, MCM3, MT1G, ATAD2, CD1C, CD19, POLQ, PXMP2, FANCG, IFI35, BCL2, LRRC26, TSPAN9, SIRPG, BLM, GFI1, IDH2, MERTK, KCNK10, ACTL6A, PRF1, RFC3, THEMIS, HMGN2, PTGDS, NUSAP1, PSMA4, PSMG1, IFI27, KBTBD11, EXOSC3, ZNF467, HMMR, IL11RA, MTHFD2, FCGBP, OSM, FANCI, APOBEC3H, GP9, MTARC1, ASPM, PSMA3, NUP37, TYMS, BANK1, MTHFD1L, WARS1, FEN1, NLRP12, SKA1, SLC26A11, TMEM237, TROAP, GZMB, CENPK, TBC1D9, RETREG1, PROK2, CDCA3, APOBEC3B, INCENP, MGST1, PTGS1, SNRNP25, IFIT3, HMGA1, DSN1, CXCL9, CD300LB, ZNF683, PIF1, CXCR3, CCNA2, PAQR4, MPL, GLRX3, TOX2, CLEC4A, KIF14, RHOB, SLAMF7, PARPBP, IFNG, SPINT2, GPR162, CYP1B1, TCEA3, CENPA, MSH6, IL32, CACNA1I, CCDC167, CACYBP, RBBP8, EXOG, CCNE1, CKS1B, CDCA8, SPON2, DCTPP1, SKA2, ACOT7, CD83, GBP4, CDT1, TPPP3, MCM6, HACD3, FBXO6, TTK, CXCR4, TGFBI, DPP3, SOCS2, TPM2, DYNLT2B, FASLG, RAB31, CXCR5, DONSON, ANKRD22, MCM10, SMC2, HJURP, SERPING1, PTTG1, VCAN, CEP15, ISG15, KEAP1, RPA3, CCR7, DYNC2I2, EBP, BCL11A, DUT, TPX2, RUMY4, POC1A, CD8A, IFT25, AURKA, LY86, RTP4, DNAJC9, EXO1, MAL, SUV39H1, TAP1, BASP1, SGK1, OTOF, RPL39L, FCRL2, MYL6B, ANG, LRP3, PSMB8, KIF11, MT1F, CCNB2, LTB, TUBB, FGFBP2, VAMP5, CDC123, STMN1, TMEM97, MRPL39, SVIL, GAPT, CDC20, DDIT4, TUBB4B, PLK4, VIPR1, NELL2, DPEP2, CXCL2, TIPIN, PAICS, RNF130, PSMA5, GINS4, CBX5, TK1, SWAP70, OSBPL10, CD163, CHEK1, GZMH, POLA1, IRS2, BIRC5, CXCL16, PSAT1, PCLAF, CDCA5, GCH1, VDAC1, AURKB, EIF2B2, TIPRL, ADGRG1, MTURN, KIF19, GZMA, PDE5A, PTGS2, KIF15, NME1, CDCA2, CHI3L2, PPP1CA, PRIM1, BAK1, CSF3R, CEP55, SLAMF8, TOP2A, FCGR1A, TEDC2, THBS1, PGAM1, MTHFD1, OIP5, FBXO5, FIRRM, TRMT5, CENPW, CDC42, ACTN1, STAT1, GBP1, HMGB2, POLE2, IFI6, HROB, CCDC34, SMC4, NCAPG, CENPL, ZWILCH, SPC24, GALM, BLK, MELK, MT1A, CXCL10, CD24, NABP2, TNFRSF4, MT1X, CDKN3, CKS2, KIFC1, AXIN2, TRIP13, POLA2, MS4A6A, STIL, TRIB1, IER3, RXRA, CHST13, CD79A, HELLS, RTN1, PDCD1, MCM7, CBX7, RRM1, NSG1, AFF3, GGCT, GPR183, RASD1, PSME2, ZFHX3, MRPL12, CHAF1B, UBE2L6, OASL, BATF, E2F2, CENPM, MCM4, PTPN7, RALY, TUBA1C, UNG, ITGB5, GMNN, PRR11, LGALS3BP, PHF19, CXCL8, KIF2C, CACNA2D3, CENPU, LAMC1, SCD, CKAP2L, FCRL6, ASF1B, APOL3, PPBP, PDK4, GINS3, CNTNAP2, VENTX, STK39, CD93, LRR1, RFC4, CCNF, CTPS1, MEF2C, TCL1A, USP54, RNASE4, C1QB, IFNLR1, GART, VWF, NUF2, LMNB1, CCDC28B, CDK2, PSMB9, EZH2, LAG3, SSBP2, TAP2, ZSCAN18, CASP3, ANLN, SLC40A1, PLCB1, GBP5, AGK, GNG7, PADI4, MND1, EPSTI1, NR4A2, CHST15, ORC1, CD8B, C5AR1, DDX39A, SH3BGRL2, TLR10, PHGDH, RPS7, MCM5, KLRD1, ARPC5L, MRPL10, DAB2, CASP7, CD79B, RAD51, IFI16, CFD, MT2A, GBP2, AKR1C3, TGFBR3, MCOLN2, TIMELESS, NR4A3, UBE2T, ZDHHC1, SPRED1, PSMB2, WLS, CDC7, FCAR, TFDP1, TCEAL3, KIF20A, RAD51AP1
Column: pone.0085422.s006.docx-0-Gene_Symbol
Caption: a list of 464 genes that changed more than two fold (Figure 1A and **Table S2**)  List of significantly changed genes during acute IM. (DOCX)  Click here for additional data file

Genes (50): KCNK10, PAQR4, TNFRSF4, EXOG, GLRX3, SPRED1, BATF, GPR162, CCNF, CD300LB, NLRP12, SSBP2, DSN1, DHRS3, USP54, VWF, ANG, HMGN2, NABP2, PRR11, VENTX, MCOLN2, CXCL9, ZDHHC1, TLR10, DCLRE1A, RALY, TSPAN18, PDCD1, KIF19, INCENP, CNTNAP2, MRPL10, TSPAN9, GP9, DDX39A, TCEAL3, CHAF1B, DEF8, TMEM237, PIF1, PTCRA, SPINT2, ACTN1, PPP1CA, LRP3, IL32, SVIL, PGAM1, GINS4
Column: pone.0085422.s008.docx-0-Gene_Symbol
Caption: to all other acute viral infections examined using a 2-fold increase cutoff for EBV (**Table S4**)  EBV “unique” genes. (DOCX)  Click here for additional data file

Genes (111): HMMR, HBEGF, NCAPG, KIF11, STAT1, CDT1, IFI27, POC1A, LAG3, CDCA3, KIF2C, SPC24, PSMB9, UBE2T, TK1, BIRC5, CKS2, PLK4, APOBEC3H, CCNB2, CD38, CDKN3, FEN1, CHI3L2, ASPM, MT1E, IL1B, SGK1, CEP55, MCM4, CDCA5, TUBA1C, MCM10, MCM6, CDC45, IDH2, PCNA, ASF1B, PTGS2, CXCL2, GBP1, CENPM, PRC1, SLC27A2, HJURP, IRS2, MT2A, ATAD2, ANKRD22, APOBEC3G, IFNG, GBP5, MND1, KIFC1, CXCL10, NUSAP1, OIP5, FANCI, OASL, MCM2, AURKB, KIF20A, CXCL8, TOP2A, CDCA2, ACOT7, STIL, EXO1, RFC4, PCLAF, BUB1, PARPBP, AURKA, CHEK1, CD8A, CCNF, OSM, KIF14, PTTG1, POLE2, CENPN, IER3, PHGDH, CENPA, CDCA8, CAVIN2, LMNB1, G0S2, GMNN, TTK, TPX2, TYMS, PSAT1, KIF15, RAD51AP1, CDCA7, TRIP13, DLGAP5, CCNA2, MELK, POLQ, C1QB, E2F2, CKAP2L, TIMD4, UBE2C, GBP4, CDC20, GZMH, STMN1, GINS2
Column: pone.0085422.s007.docx-0-Gene_Symbol
Caption: inflammatory or stress response genes expressed by monocytes, including IL1B, IL8, MIP2A, and OSM (**Table S3**)  Genes with a fold change ≥3. (DOCX)  Click here for additional data file

Paper: PMC3894977
